Paper: PMC7473043
Source: Rummagene, which extracts columns of genes from supplementary tables. Genes are given as human symbols even where the study used another organism, and not in the table's order.

Column: peerj-08-9753-s002.xlsx-Sheet1-Unnamed_1
Caption: In serum samples from women with LOPE, 24 DEPs were identified, with 10 proteins significantly upregulated and 14 proteins significantly downregulated compared with healthy pregnant women  Click here for additional data file
Genes (334): A1BG, A2M, ABI3BP, ACLY, ACTB, ADAMTS13, ADAMTSL4, ADGRF5, ADGRG6, AFM, ALB, ALCAM, ALDOA, AMBP, ANG, AOC3, APCS, APMAP, APOA1, APOA2, APOA4, APOB, APOC1, APOC3, APOC4, APOD, APOE, APOF, APOL1, APOL3, APOM, APP, ASGR2, ATRN, B3GNT6, B4GALT1, BCHE, BLMH, BST1, BTD, C1QA, C1QB, C1QC, C1R, C1RL, C1S, C3, C4A, C4B, C4BPA, C4BPB, C5, C6, C7, C8A, C8G, C9, CA1, CA2, CACNA2D1, CALR, CAMP, CD163, CD248, CD44, CD5L, CDH1, CDH2, CETP, CFH, CFHR1, CFHR2, CFHR4, CFI, CFL1, CFP, CGA, CHL1, CHMP4C, CLEC3B, CNTN1, CNTN4, COL18A1, COL6A3, COLEC10, COLEC11, CP, CPB2, CPN1, CPN2, CRISP3, CRP, CRTAC1, CSF1R, CSH2, CST3, CTSD, CTSF, DBH, DCD, DEFA1, DPEP2, EBI3, EEF2, EFEMP1, ENO1, ENPP2, ERAP1, EXT2, F10, F11, F12, F13B, F2, F5, F7, F9, FBLN1, FBN2, FCGR3A, FCN3, FEN1, FETUB, FGA, FGB, FGG, FLNA, FLT4, FN1, FSTL1, FUCA1, FUCA2, GAPDH, GC, GNPTG, GOLM1, GP1BA, GP6, GPLD1, GPX3, GRN, H3-3B, HABP2, HBB, HBD, HEXB, HGFAC, HLA-A, HNF4A, HP, HPR, HPSE, HPX, HSP90B1, HSPA5, HSPD1, HSPG2, ICAM1, ICOSLG, IGF1, IGF2, IGF2R, IGFBP1, IGFBP3, IGFBP4, IGFBP5, IGFBP6, IGK, IGL, IGLL5, IL18BP, IL6ST, INHBE, ISM2, ITGA2B, ITGB1, ITIH1, ITIH2, ITIH3, ITIH4, JCHAIN, KISS1, KIT, KLKB1, KNG1, KRT1, KRT10, KRT14, KRT16, KRT2, KRT5, KRT6C, KRT9, LAMA2, LAMP2, LBP, LCN2, LCP1, LDHA, LDHB, LECT2, LGALS3BP, LPA, LRG1, LRP1, LTBP1, LTF, LY6G6F-LY6G6D, LYVE1, LYZ, MAN1A1, MAN2A2, MASP1, MASP2, MBL2, MDH1, MEGF8, MIF, MMP2, MMP9, MMRN1, MMRN2, MRC1, MRC2, MST1, MYH2, NBL1, NCAM1, NCAM2, NECTIN3, NEO1, NID1, NOTUM, NRCAM, NRP1, OAF, OIT3, OLFM1, ORM1, ORM2, P4HB, PAPPA, PAPPA2, PCOLCE, PCSK9, PCYOX1, PDIA3, PDLIM1, PEBP4, PEPD, PF4, PFN1, PGLYRP2, PI16, PIGR, PLG, PLTP, PLXNB2, PON1, PON3, POSTN, PPBP, PPIB, PRDX2, PRG2, PRG4, PROCR, PROS1, PROZ, PSG1, PSG11, PSG2, PSG3, PSG4, PSG5, PSG6, PSG8, PSG9, PTGDS, PTPRD, PTPRJ, PVR, QSOX1, RAC1, RBP4, SAA1, SAA2, SAA2-SAA4, SELENBP1, SELENOP, SELL, SELP, SEMA7A, SERBP1, SERPINA1, SERPINA10, SERPINA11, SERPINA5, SERPINA7, SERPINC1, SERPIND1, SERPINF1, SERPINF2, SERPING1, SH3BGRL3, SHBG, SLC37A3, SNED1, SPARC, SPINT1, SPP2, SUN3, SVEP1, TAGLN2, TF, TFRC, TGFB1, TGFBI, THBS1, THBS4, TICRR, TLN1, TNXB, TPI1, TREML1, TTR, VASN, VCAM1, VCL, VSIG4, VTN, VWF, XPNPEP2, YWHAZ

Column: peerj-08-9753-s001.xlsx-Sheet1-Unnamed_1
Caption: Compared with serum samples from healthy pregnant women, those from women with EOPE displayed 70 proteins that were differentially expressed with significanceAmong them, 51 proteins were significantly upregulated and 19 proteins were significantly downregulated  Click here for additional data file
Genes (284): A1BG, A2M, ABI3BP, ACAN, ACTB, ADAMTS13, ADAMTSL4, ADGRG6, AFM, ALB, ALCAM, ALDOB, AMBP, ANG, AOC3, APCS, APMAP, APOA1, APOA2, APOA4, APOB, APOC1, APOC3, APOC4, APOD, APOE, APOL1, APOL3, APOM, APP, ATRN, B3GNT6, BCHE, BST1, BTD, C1QA, C1QB, C1QC, C1R, C1RL, C1S, C3, C4A, C4B, C4BPA, C4BPB, C5, C6, C7, C8A, C8B, C8G, C9, CA1, CADM1, CAMP, CAT, CD163, CD248, CD44, CD5L, CDH1, CFH, CFHR1, CFHR2, CFHR3, CFHR4, CFI, CFL1, CFP, CGA, CHL1, CHMP4C, CLEC3B, CNTN1, COL18A1, COL6A1, COL6A3, COLEC10, COLEC11, CP, CPB2, CPN1, CPN2, CRISP3, CRP, CRTAC1, CSF1R, CSH2, CST3, CTSD, DBH, DPEP2, EBI3, EFEMP1, ENO1, ENPP2, F10, F11, F12, F13B, F2, F5, F7, F9, FBLN1, FBN2, FCGR3A, FCN2, FCN3, FETUB, FGA, FGB, FGFBP2, FGG, FLNA, FLT4, FN1, FUCA1, FUCA2, GAPDH, GC, GNPTG, GOLM1, GP1BA, GP6, GPLD1, GPX3, GRN, HABP2, HBB, HEXB, HGFAC, HP, HPR, HPX, HRG, HSP90B1, HSPA5, HSPG2, ICOSLG, IGF1, IGF2, IGF2R, IGFBP1, IGFBP3, IGFBP4, IGFBP5, IGFBP6, IGK, IGL, IL18BP, ISM2, ITIH1, ITIH2, ITIH3, ITIH4, JCHAIN, KIF15, KISS1, KIT, KLKB1, KNG1, KRT1, KRT10, KRT14, KRT2, KRT5, KRT9, LALBA, LAMP1, LAMP2, LBP, LCN2, LCP1, LDHA, LDHB, LGALS3BP, LPA, LRG1, LRP1, LTBP1, LTF, LYVE1, LYZ, MAN1A1, MASP1, MASP2, MBL2, MMP2, MMP9, MMRN1, MMRN2, MRC1, MRC2, MST1, NCAM1, NECTIN3, NID1, NOTUM, OAF, OLFM1, ORM1, ORM2, PAPPA, PAPPA2, PCSK9, PCYOX1, PDLIM1, PEBP4, PEPD, PF4, PGLYRP2, PI16, PLG, PLTP, PLXNB2, PON1, PON3, POSTN, PPARD, PPBP, PRG2, PRG4, PRKAG2, PROCR, PROS1, PROZ, PSG1, PSG11, PSG2, PSG3, PSG4, PSG5, PSG6, PSG7, PSG8, PSG9, PTGDS, PTPRD, PTPRJ, PTPRM, PVR, QSOX1, RAC1, RBP4, RPS3A, SAA1, SAA2, SAA2-SAA4, SELENOP, SELL, SEMA4B, SEMA7A, SERPINA1, SERPINA10, SERPINA11, SERPINA5, SERPINA7, SERPINB6, SERPINC1, SERPIND1, SERPINF1, SERPINF2, SERPING1, SH3BGRL3, SHBG, SPARC, SPINT1, SPP2, SSC5D, SUN3, SVEP1, TF, TGFBI, THBS1, TLN1, TNIK, TNXB, TTR, VASN, VCAM1, VTN, VWF
